Paper: PMC12497863
Source: Rummagene, which extracts columns of genes from supplementary tables. Genes are given as human symbols even where the study used another organism, and not in the table's order.

Column: fimmu-16-1593913.nxml-Table_1-10_TPM
Genes (14): TNF, DLL1, TNFSF10, SEMA7A, CD274, GZMA, CD99, TNFSF14, EFNA1, CD6, SEMA4D, SELPLG, FASLG, BAG6

Column: fimmu-16-1593913.nxml-Table_1-Potential_Immune_Function
Genes (16): PILRA, FAS, SELL, EPHA4, NOTCH1, TNFRSF10A, SELP, PDCD1, CD72, TNFRSF14, ALCAM, CD226, PLXNC1, F2R, NCR3, TNFRSF1A

Column: fimmu-16-1593913.nxml-Table_1-Unnamed_4
Genes (8): CD6, DLL1, TNFSF14, SEMA4D, FASLG, SELPLG, TNFSF10, TNF

Column: fimmu-16-1593913.nxml-Table_1-Unnamed_5
Genes (9): TNFRSF14, CD226, NOTCH1, ALCAM, CD72, SELL, TNFRSF1A, TNFRSF10A, FAS

Column: DataSheet3.docx-0-SUPPLEMENTARY_TABLE_S1_In_silico_analysis_for_Ligand_Receptor_pairs_associated_with_CD8_T_NK_crosstalk_6
Genes (56): GDF11, PDGFA, WNT10A, THBS1, SEMA4D, TNFSF10, ENTPD1, PECAM1, DLL1, WNT1, CD6, INSL3, LAMA2, TNF, CD274, NAMPT, JAM3, BMP8B, BTLA, SELPLG, NECTIN1, TGFB1, OSM, APP, TIGIT, MPZL1, SEMA7A, ALCAM, EFNA1, FASLG, THBS3, FGF9, CD226, MDK, CD40LG, TNFSF14, NCAM1, CCL3, ICAM1, NECTIN3, WNT10B, ICAM2, LGALS9, IL15, GZMA, BAG6, CD99, F11R, CD48, CCL5, VEGFB, TNFSF12, IFNG, CD96, TGFB3, TNFSF4

Column: DataSheet3.docx-0-SUPPLEMENTARY_TABLE_S1_In_silico_analysis_for_Ligand_Receptor_pairs_associated_with_CD8_T_NK_crosstalk_7
Genes (52): ADORA2B, CCR5, EPHA4, ADORA2A, CD96, CD74, CD44, SELL, CD6, TNFRSF1B, PTPRC, NCR3, PECAM1, EPHA1, CD244, TNFRSF10A, SPN, F2R, JAM3, CCR1, NUCLEOLIN, ICAM2, HAVCR2, CD72, FAS, NECTIN1, PDGFRB, SDC4, PDCD1, CCR4, SV2A, PVR, CD226, TNFRSF4, NOTCH1, TNFRSF1A, FGFR1, NOTCH2, PILRA, ALCAM, SELP, FLT1, RXFP4, MPZL1, PLXNC1, TNFRSF14, ICAM1, TNFRSF12A, NECTIN3, CD47, TIGIT, DAG1

Column: DataSheet3.docx-0-SUPPLEMENTARY_TABLE_S1_In_silico_analysis_for_Ligand_Receptor_pairs_associated_with_CD8_T_NK_crosstalk_8
Genes (24): CD6, TGFB1, DLL1, NAMPT, IFNG, BTLA, SEMA4D, F11R, APP, ICAM2, CD40LG, JAM3, CD48, VEGFB, IL15, ICAM1, LGALS9, TGFB3, TNFSF10, SELPLG, FASLG, TNF, TNFSF14, ALCAM

Column: DataSheet3.docx-0-SUPPLEMENTARY_TABLE_S1_In_silico_analysis_for_Ligand_Receptor_pairs_associated_with_CD8_T_NK_crosstalk_9
Genes (20): CD74, FAS, ICAM2, TNFRSF1A, NOTCH2, SPN, SELL, ALCAM, TNFRSF14, TNFRSF1B, CD226, CD44, CD244, CD6, PTPRC, TNFRSF10A, FLT1, NOTCH1, CD72, ICAM1
